Paper: PMC13713989
Source: Rummagene, which extracts columns of genes from supplementary tables. Genes are given as human symbols even where the study used another organism, and not in the table's order.

Column: 41419_2026_9159_MOESM3_ESM.xlsx-Proteins-Ensembl_Gene_ID
Genes (478): HRNR, LIG4, MAP7D2, NSUN2, PHF8, NAA25, DDX20, HCFC1, XPOT, NNT, ZFR, FTSJ3, HBE1, AARS1, KRT3, ATP5F1A, OGFR, PRKDC, LRP1, KRT14, CHD1L, TOP1, NCCRP1, REPS1, SRRM1, ATXN2L, ZCCHC8, CEP85L, GON4L, SLC25A5, NCAPH, UBN1, SRRM2, EXTL3, WDR6, ACTN1, S100A7, SFMBT2, SUPT16H, PRPF6, CASK, ECT2, GGH, PRKCH, XPO7, EIF3A, OSBPL8, GCFC2, ORC1, AZGP1, PMS2, ACLY, ZC3H11A, PWP2, INTS5, PELP1, SORT1, CWC22, DCD, KIF23, KRT9, GLDC, KIF2A, HACD3, BOP1, DLG1, GTF3C2, ZC3H18, CAPRIN1, PARG, NPEPPS, MPHOSPH8, DSG1, WDR3, KRI1, SEMA4C, AP2A2, DGCR8, KRT78, CEP131, COG1, MARS1, NOTCH2, CDC5L, PKP4, RFC1, AP3B1, MATR3, ALG3, IGLL5, BCLAF1, ATAD5, GCN1, CUX1, PRDX1, RBM5, HIRA, DDB1, ATP2A2, STRIP2, PSMD1, CASC3, USP5, PNN, ATP1A1, CLTC, SP3, RBM12, ASPH, NCAPG, IARS2, TTC14, VTN, MCM10, MICAL2, AMOTL1, MPHOSPH10, XPC, KRT6A, ACTB, SF3B1, QRICH1, RBM10, GPATCH8, DDX1, GPRASP2, FBXL18, LAMB1, ZNF638, ZNF148, NOL4, HDGFL2, TXN, GTF3C3, CUL4B, BCL11A, USO1, MTREX, TBC1D10B, WWP2, ALG10, UPF1, POLR1B, THRAP3, MCM4, S100A9, S100A4, ILF3, RABL6, SCYL2, BEND3, SMARCAL1, S100A8, DSC3, DNA2, DSP, ADAR, LIMA1, LONP1, OGT, ESYT1, CDK11A, PTDSS1, CHD1, XRN2, MYO1C, HGS, ANXA2, PLEC, KRT27, UBTF, SKI, OSBPL3, KRT2, LCN1, USP10, KDM2B, TPX2, DSC1, E2F7, FAAP100, SF3B3, CLOCK, EHMT1, IPO11, NOLC1, CSE1L, KSR1, KRT77, ADD1, ZNF629, INPP4A, FYCO1, LARP4, KRT5, HSPA4L, SFPQ, KRT81, MASTL, SRSF6, OSBPL7, RNASEK, ACIN1, DSE, PCDHGB3, TOP2B, HK2, COPB1, DHX9, IPO7, ITCH, MCM6, CTNND1, UBE3C, TCOF1, FLG, GEMIN4, PIK3C3, IDE, AARS2, H1-2, PNISR, DLGAP5, SECISBP2, DGKZ, COL1A1, XYLT2, HK1, KRT80, FARP2, SYDE1, RANBP2, MVP, NUP160, GHITM, UBA1, FASN, WBP11, NLRX1, OGDH, LARP1, MAP7, MIB1, NOP2, NUP155, LARP4B, VPS50, HSP90AB1, AHSG, KANK2, DDX23, KIF18B, KRT1, INTS6, HLTF, EPS15L1, ZC3H7A, FLNC, MMS19, MORC4, OCRL, BLM, AP2B1, PLCH1, MYO1D, ANAPC2, SFMBT1, CSTA, PPIG, KRT16, INTS4, TOP2A, ADD2, HSPH1, KPLCE, HNRNPUL1, SERPINB12, RBM28, MTHFD1L, RPL3, AHR, BRD4, VPS18, AP1B1, DDX17, ANKLE2, RC3H1, KDM1A, MTHFD1, RTF1, KRT10, LYZ, NUP107, CCDC88B, DIP2A, TCAF1, GNL2, TCIRG1, WDR59, SPICE1, DHX30, SCYL1, GANAB, HNRNPM, DDX54, CTNNA1, STT3A, UTP14A, GPT, RNPS1, TMPO, PRKD2, ANKRD28, LEO1, CAT, LAMP2, SAFB, PUM2, CBL, HNRNPU, ERH, PKN3, RRBP1, ZC3H7B, SRPK2, GAPDH, SERPINB3, FAM120A, APOB, KIF18A, HSPA2, CWF19L2, MCM2, GTF2I, GIGYF2, NCKAP1, AGO4, EEF1A1, RBM25, SLC25A3, AP3S1, DDX21, INTS7, CACTIN, ARHGEF2, PARP1, DHX36, TATDN2, DNM2, LEMD3, DHX15, ALB, ATP6V0A2, CCDC141, IGHMBP2, EIF3CL, USP11, NAT10, RPL14, ANKRD52, FLG2, SRBD1, KRT74, IPO5, MCM7, RPL4, RB1, GLRX, HNRNPUL2, ZNF281, BCL11B, DDX10, HSPA4, TRIM64C, E4F1, RSL1D1, COPA, AFF4, RPL6, DIS3, LIG3, TRIM28, NUCLEOLIN, TROAP, MSH3, UBA52, GLIS3, SPEN, RBM15, EIF3B, LTF, BBX, EXOSC10, KIF5B, MIB2, JUP, URGCP, DDX11, ZNF512B, CASP14, CLEC4M, OAS3, MCM3, CPSF2, APOA1, EIF4G3, RBM27, TUBA1B, NVL, HELLS, AFG2A, CHD3, NUP98, NOP14, MOV10, DNMT1, EFTUD2, HSP90B1, PIP, TECR, AP2A1, HIC1, DEDD, TOX4, FLNA, EDEM3, SEC61A1, TMEM165, STRN, DDX46, ATP6V0A1, ETAA1, FOXM1, ZSCAN29, RBM15B, ARG1, SMARCA5, GEN1, JADE3, UTP25, GRK2, EEF2, ZSWIM9, CAD, USP7, KRT6B, WRN, A2M, CTSD, SAMD11, KRT17, SNRNP200, HERC5, CALML5, RPS15A, EXOC4, MSH2, XPO1, BRD3, CCDC14, DMBT1, NOM1, NFATC1, TSR1, RPL22, SART1, UHRF1, PCSK9, BLMH, ZC3HAV1, SND1, ERCC4, STAT6, EDC4, NUP205, ZNF318, IPO8, MSH6

Column: 41419_2026_9159_MOESM4_ESM.xlsx-Proteins-Ensembl_Gene_ID
Genes (647): SF3B3, SPEG, XPO1, MAP7D2, PRDX2, SELENBP1, UNC45B, KRT36, CALR, VDAC2, CDC5L, CKB, ECT2, S100A8, DDX46, COPG1, LGALS1, SAR1A, VCP, LEMD3, CSF1, MYBPC1, TLN1, PRKDC, VDAC3, FKBP3, SNRNP200, SLC25A5, LDB3, GSN, COQ8A, DDX3X, MDH2, C1S, ORM1, GARS1, H2BC21, MYLK2, PPP1CB, DCD, PKM, TPM1, HK2, LARP4B, AZGP1, RPS7, DDX17, SMARCAL1, ITCH, PRPS2, GEMIN2, PPIG, MTHFD1, DYNC2LI1, FBN1, USP14, OBSCN, EFTUD2, FN1, PSMB4, EXOC2, PON1, RPL31, STT3A, GPD2, KRT10, EIF4G2, SLC25A3, DECR1, CRTAC1, KRT74, ITGA3, MAP7, HNRNPA2B1, RPL4, SAFB, DNAH3, APOC3, ETFB, MAP2K6, EXOC4, KNL1, PRMT5, AGL, RPL12, PDLIM5, IDH3B, RPL6, RPS13, FLG2, HSP90AB1, HSPA9, C8B, GBP2, AMY1A, ACSL1, KRT80, TCAF1, PLCH1, HNRNPK, ADSS1, LCN1, PGK2, CFL2, NDUFA12, BOP1, UTP14C, HNRNPUL1, COPA, SERPINC1, SRL, SERPINA1, VCL, RPLP1, CFH, HSPA8, GPD1, PLIN4, CLTC, RPL13A, SFMBT1, HDGFL2, PKN3, PLTP, ATP1A2, PHB1, CLNS1A, IDH1, KDM1A, NDUFV1, EXOSC10, SAR1B, TAOK3, KRT5, TMSB4X, CA3, CA10, OSBPL3, NPEPPS, ENO1, PPIA, PRDX5, CCDC88B, ALDOA, NID2, OSBPL8, IGFALS, PRDX1, DHX36, AMPD1, HIBADH, ITIH2, IDH3A, ANXA2, ACTA1, ACTN1, HNRNPU, OTUD4, RFC1, GLDC, SERPINB6, TBCB, SNRPE, MCM3, CSTA, CKMT2, SUCLA2, IDE, PGM1, ACTN3, C4BPA, KNG1, FKBP1A, CSPG4, VWF, PSMC2, SEC22B, PRPF40A, CP, AP3B1, AHCY, CDK11A, COL6A3, OGDH, TBX10, MAST4, PSMA6, CHD3, APOC1, TMPO, DEPDC1, RBM25, SBDS, DHRS7C, ILF3, TKT, SPR, ANKRD62, AGT, H1-2, PEBP1, MYOM1, VIM, BCLAF1, TXN, XPO7, BIN1, FGA, GOT2, ITIH4, IARS2, KRT84, CCT3, MDH1, MYL11, CAMK2A, NDUFS2, FH, ANXA11, MYO1D, PARP1, ZC3H11A, ACADL, DHX9, DDX20, LMNA, SERBP1, COPB1, CMTR1, EIF3CL, PHKA1, EEF2, RPL13, DHX30, PDLIM3, GC, DOCK1, GANAB, AHNAK, NOLC1, BRD3, VDAC1, PDHA1, BLMH, HSPD1, KIF2A, TOP1, ACAA2, TMEM198, PSMA1, CASP14, KRT7, NUP98, WDR77, HSPH1, MIB1, TAGLN2, JUP, PFN1, DES, HSP90B1, ARF3, SQOR, ATP1A1, FXYD1, MYH1, EHD2, ACOX1, C5, SERPING1, FLNA, IDH2, TUBA3D, TOP2B, PDIA3, P4HB, OGT, TSN, CHI3L1, ATP2A2, RAB7A, PRR23D2, STIP1, HADHB, PSMB6, PCNT, SND1, ZNF148, ALDOC, TECR, PRRC2B, CSF3, PARK7, ALB, LARP4, LTF, CNDP2, GPI, LYZ, RBM5, UBTF, MYH6, NME2, GNL2, CDH13, CASQ1, ITIH1, SNRPD3, KLHL41, ATP10B, SOD2, MYOZ1, EIF4A2, SERPINE2, DDX23, HSPA4L, AFG2A, MCM6, ADSL, GSTM5, NARS1, TSR1, TUBB4B, EIF2S1, NDUFS4, SYNPO2, YWHAG, REPS1, A1BG, FGB, RPL3, PGK1, APOA4, ALDH6A1, SRBD1, MPZ, LTA4H, PAM, SERPINB3, YWHAZ, GYS1, H1-0, CTNND1, USO1, RNF25, LIG3, IDH3G, NPM1, MOV10, DSG1, ZC3H18, EIF3B, LCP1, AP1B1, HELLS, LIMA1, RDX, H2AC20, FLNC, STC2, HNRNPD, XRN2, CHD1L, ANXA6, MMP3, SERPINF1, SMTNL2, XPOT, CAPRIN1, APOA2, IGLL5, HPX, AKR1B10, KRT6A, SART1, AIFM1, TARS1, A2M, ATP5F1A, HIRA, ATP6V1E1, PLEC, TNNC2, FABP4, COPS3, FGG, CPSF2, NDUFS5, RAB18, SPICE1, RPL28, PSMA5, FGD6, SPATA7, NDUFV2, AP2A2, HSP90AA1, PYGM, HSD17B10, EPRS1, CALML5, BRD4, RAN, USP5, PDHB, APOA1, KPRP, F13A1, UBA1, PSMD1, SUMO3, APOH, NUCKS1, TRIM28, MYL1, TPI1, CHMP1B, HCFC1, DMXL2, SCYL1, TUBA4A, PRPF6, RPS24, NEDD4, STIM1, ATP5F1B, AMBP, MYL3, NUP205, HHATL, SUPT16H, RPS3, UGP2, NOL4L, APOE, NUTF2, ATP5MK, VTN, FIS1, ORC1, ALDH1A1, HLTF, KLHL40, NOP14, TGM3, RBM15B, PFKM, SFPQ, ATL2, PCCB, AP2B1, ACO2, COX7C, AKR1B1, TGFBI, ADH1B, HP, PCBP1, PRDX3, DLAT, BPTF, MCM10, KPNB1, TCIRG1, FASN, TUFM, KRT9, HADHA, MATR3, CYC1, CARNMT1, KRT1, APCS, PROS1, NCAPG, UBA52, ENO3, PHKB, USP10, IPO5, SDHA, COL6A1, AP2A1, RAB1A, DSP, NIPSNAP2, FHL1, UBE2L3, KRT77, CYCS, ARG1, LIG4, HERC5, DDX10, HRG, DLST, CS, HRNR, F2, ORM2, AK1, HSPB2, TUBA8, GSTM1, TRIM72, AARS2, LARP1, RTN4, PDIA6, DDX54, MSH2, ATP5PO, FABP3, MBP, CHCHD3, WBP11, RBM15, S100A6, SAA4, GTF3C3, HNRNPA1L3, COPB2, NUCLEOLIN, CWC22, NDUFA8, UBE3C, DNM2, KRT14, KRT16, NDUFS8, OLA1, HSPA5, MTHFD1L, CKM, NAMPT, NCCRP1, ATIC, RPL14, CCT4, UBE2N, ZNF281, ITGB1, CST3, PRKRA, SNRPB, PLG, KIF23, ACTB, COXFA4, SRRM2, SUPV3L1, CPN2, AFM, CACNA2D1, KRT17, MYO1C, NDRG2, DDB1, MYBPC2, SERPINE1, APOB, GAPDH, TUBA1A, HSPE1, PWP2, CAMK2G, SERPINA3, GOT1, NFX1, CASC3, VAPA, ATP5PB, ILDR1, LAMP2, SF3B1, ADAR, LRP1, JCHAIN, THRAP3, PNN, GEMIN4, ETFA, NOP2, ARHGAP39, DLGAP5, YARS1, C3, CLU, CFL1, JPH2, ZCCHC8, PDIA4, RBM12, PGAM1, MYH4, TEX50, HIC2, DSC1, CAVIN1, MYOT, TPM2, CSE1L, HBB, COL6A2, HSPA4, TTN, RAP1B, PDHX, MYH2, ATP2A1, LMCD1, KRT78, PAICS, BEND3, GMPR, PDLIM7, C1QC, RBM28, KIF5B, PML, RYR1, SEMA4C, PNISR, KIF7, AARS1, MYH3, UQCRC1, HACD3, UHRF1, LONP1, CRYAB, CASK, ACTN2, SERPINB12, KRT6B, E4F1, KRT2, ACLY, NUP107, RPS19, EEF1A2, LDHB, RPSA, GGCT, CALM3, RPS8, RAB10
